Paper: PMC9604121
Gene lists read by software from the paper's tables and supplementary files (Rummagene). Names were converted to human gene symbols, whatever the organism studied; row order is not kept.

Column: ijms-23-12464.nxml--Hepatokin
Caption: also known as hepatic factors or hepatokines, that have autocrine, paracrine, and endocrine functions (**Table 1**)  Hepatic factors, and their role in metabolism and diseaseANGPTLsANGPTL2ANGPTL3ANGPTL4ANGPTL5ANGPTL6ANGPTL8Fetal globulinFetuin-BFGFsFGF19FGF21HPSRBPIGFIGFBPSeP
Genes (10): ANGPTL3, IGF1, ANGPTL6, SELENOP, FGF19, FGF21, ANGPTL4, ANGPTL2, ANGPTL8, ANGPTL5
